Paper: PMC10132963
Source: Rummagene, which extracts columns of genes from supplementary tables. Genes are given as human symbols even where the study used another organism, and not in the table's order.

Column: 41390_2022_Article_2203.nxml--Pro-inflammatory_cytokines
Caption: The SIMs included in this study are given in Table **4**  27 SIMs included in the studyIL-1RAIL-4IL-5IL-9IL-10IL-13
Genes (5): IL15, IL17A, IL2, IL6, IL7

Column: 41390_2022_Article_2203.nxml--Anti-inflammatory_mediators
Caption: The SIMs included in this study are given in Table **4**  27 SIMs included in the studyIL-1RAIL-4IL-5IL-9IL-10IL-13
Genes (5): IL10, IL13, IL4, IL5, IL9
